Gene lists read by software from the paper's tables and supplementary files (Rummagene). Names were converted to human gene symbols, whatever the organism studied; row order is not kept.

Genes (2118): A2ML1 AADACL3 AARD AARS1 ABCA1 ABCA3 ABCA5 ABCA7 ABCC6 ABCG4 ABHD12B ABHD14A ABHD14B ABHD15 ABHD17B ABHD3 ABHD6 ABI3BP ABR ABTB3 ACAD10 ACAN ACBD4 ACBD5 ACCS ACHE ACKR1 ACKR3 ACOXL ACP3 ACRBP ACSL6 ACTA1 ACTA2 ACTC1 ACTG2 ACTL6B ACTN3 ADAM19 ADAM33 ADAM8 ADAMTS13 ADAMTS18 ADAMTS20 ADAMTS5 ADAMTSL2 ADAMTSL4 ADCY10 ADCY5 ADCY6 ADGRE2 ADH4 ADM ADM5 ADORA2A ADORA2B ADPRHL1 ADRA2B ADSS1 AFP AGAP2 AJAP1 AK7 AKR1B15 AKR1E2 AKT3 ALDH1A3 ALDH1L1 ALDH1L2 ALG10 ALOX15B ALOXE3 AMOTL2 AMPH AMT AMY2B ANGPT1 ANGPTL1 ANGPTL4 ANKLE1 ANKRD22 ANKRD27 ANKRD33 ANKRD33B ANKRD34B ANKRD37 ANKRD54 ANKRD65 ANKZF1 ANO5 ANO9 ANPEP ANXA1 ANXA2 ANXA3 AP5B1 APAF1 APC2 APCDD1 APLF APLN APOBEC3B APOBEC3D APOBEC3F APPBP2 AQP6 ARC AREG ARHGAP11B ARHGAP22 ARHGAP32 ARHGDIB ARHGEF15 ARHGEF25 ARID5B ARL4A ARL6 ARPIN ARRB1 ARRDC2 ARRDC3 ARSA ARSG ARSJ ARSL ART5 ARV1 ARX ASGR1 ASIC1 ASIC3 ASNS ASPA ASPNAT ASS1 ATAD3C ATF2 ATOH1 ATP10B ATP12A ATP1A2 ATP1A4 ATP6V0A4 ATP6V1E2 ATP8A1 ATP8B1 ATP8B3 ATXN7L2 AXIN2 AZGP1 B3GALT5 B3GNT3 B3GNT4 B3GNT8 B3GNT9 BAAT BACE2 BAMBI BARD1 BARX1 BBC3 BBS9 BBX BCAT1 BCHE BCL2L1 BCL2L10 BCL2L14 BCL6 BCL6B BCORL1 BDKRB2 BDNF BEND5 BEND7 BEST2 BFSP1 BGN BHLHE40 BHLHE41 BHMT2 BIK BLOC1S5 BMAL1 BMP1 BMP2 BMP4 BMP7 BMP8B BNIP3 BNIP3L BNIPL BOLA1 BORCS7 BORCS8-MEF2B BPNT2 BRD9 BRPF1 BSPRY BST1 BST2 BTBD8 BTG2 BTN2A1 BTN3A1 BTN3A2 C10orf105 C11orf52 C14orf132 C15orf62 C16orf54 C16orf86 C16orf95 C17orf100 C17orf107 C19orf33 C19orf81 C19orf85 C1QL1 C1QL3 C1QTNF3 C1RL C1orf116 C1orf226 C1orf74 C1orf94 C21orf58 C22orf15 C2CD2L C2orf72 C2orf78 C2orf81 C3 C3orf18 C3orf70 C4orf51 C5 C5orf34 C5orf63 C6orf141 C7orf25 C8orf48 C9orf40 CA10 CA11 CA2 CA3 CA4 CA7 CABP7 CACNA1A CACNA1D CACNA1I CACNA2D3 CACNB3 CACNB4 CACNG4 CALCB CALCOCO2 CALCR CALHM5 CALML6 CAMK1G CAPN13 CAPN2 CAPN3 CASKIN1 CASP3 CASP7 CASQ1 CATSPERG CATSPERT CAV1 CAV2 CBARP CBR1 CBR3 CBS CCDC122 CCDC141 CCDC144A CCDC148 CCDC152 CCDC154 CCDC169 CCDC170 CCDC177 CCDC180 CCDC191 CCDC192 CCDC3 CCDC32 CCDC78 CCDC80 CCDC88B CCM2L CCN1 CCN2 CCN3 CCNA1 CCNE2 CCNG2 CCR10 CCR7 CCR8 CCSAP CCT6B CD163 CD164L2 CD300A CD36 CD4 CD44 CD8A CDC42EP2 CDH13 CDH15 CDH18 CDH2 CDH23 CDH26 CDH5 CDH6 CDK18 CDKL3 CDKN1A CDKN2A CDKN2B CDX4 CEBPB CELF3 CELF5 CEMIP2 CENPVL3 CEP126 CEP19 CEP250 CEP295 CEP85L CER1 CERS1 CES1 CES2 CFAP107 CFAP263 CFAP43 CFAP91 CFAP96 CFTR CGB2 CH25H CHAC1 CHD2 CHD3 CHD7 CHGA CHIC2 CHMP4C CHRNA3 CHRNA4 CHST9 CIART CIMAP1B CIMIP5 CISH CKMT2 CLC CLCN2 CLDN1 CLDN23 CLDN9 CLEC6A CLEC7A CLGN CLHC1 CLIC6 CLK1 CLMB CLMN CLRN1 CMKLR1 CMKLR2 CMTM1 CMYA5 CNN1 CNNM1 CNR1 CNTNAP1 CNTNAP3 CNTNAP3C COL12A1 COL4A3 COL7A1 COL8A1 CORO2A CORO7-PAM16 COX4I2 COX6B2 COXFA4L2 CP CPEB1 CPEB2 CPEB3 CPLX1 CPNE5 CPNE7 CPNE8 CPO CPT1B CPXM2 CREB5 CREBRF CRELD1 CRHR1 CRIM1 CRISP2 CRISPLD1 CRTAM CRTC3 CRY1 CRY2 CRYAB CRYBA4 CRYGB CRYL1 CSH1 CSH2 CSKMT CSRP1 CTSF CUBN CUZD1 CXCL1 CXCL11 CXCL14 CXCL3 CXCR4 CYP1B1 CYP26B1 CYP2F1 CYP4F22 CYP7B1 DACT1 DAPK3 DAZL DBP DCBLD1 DCHS2 DCLK2 DDIT3 DDIT4 DDIT4L DDR2 DDX43 DDX60L DENND2B DENND2D DEPDC4 DEPP1 DERL2 DGAT2 DGKB DGKK DHFR2 DHRS3 DIP2A DIRAS2 DISP1 DISP2 DKK1 DLC1 DLL1 DMP1 DMRTB1 DMTN DMXL2 DNAAF3 DNAAF9 DNAH10 DNAH6 DNAJB1 DNAJB4 DNAJC9 DNASE1 DNASE2 DND1 DNM1 DNM3 DORIP1 DPEP1 DPEP3 DPF1 DPP10 DPP7 DPPA2 DPPA3 DPPA5 DPYSL5 DRAM1 DRC10 DRC11 DRD4 DRD5 DRP2 DSG1 DTWD2 DUOX2 DUSP10 DUSP18 DUSP5 DUSP6 DUSP8 DUSP9 DYNC2I1 DYNLT5 DYRK3 E2F1 E2F6 E2F8 EBF2 EBI3 EDEM1 EDEM3 EDN1 EDN2 EDNRA EDNRB EEF1A2 EEF1AKMT3 EEPD1 EFCAB13 EFHD1 EFNA2 EFNA3 EFR3B EFS EGLN1 EGR1 EGR2 EGR3 EGR4 ELAVL3 ELF3 ELFN2 ELK4 ELL3 ELMOD1 ELN ELOVL7 EMILIN3 EML2 EML5 EMP1 ENDOD1 ENO2 ENTPD2 ENTREP1 EOGT EOMES EPB41L3 EPHA10 EPHA2 EPHA3 EPOP EPS15 ERAS ERBIN ERFE ERG ERICH5 ERMP1 ERO1A ERVV-2 ESPN ESRRB ESYT2 EVI5L EXOC3L2 EXOSC6 EXTL1 EZH1 F10 F12 F2RL2 F3 FA2H FABP5 FADS6 FAM111A FAM162A FAM174A FAM174B FAM184A FAM184B FAM20A FAM221A FAM222A FAM227A FAM228B FAM229A FAM240C FAM24B FAM3B FAM43B FAM47E FAM50B FAM53A FAM78A FAM89A FAT2 FAT4 FBH1 FBN2 FBXL16 FBXL2 FBXL3 FBXL4 FBXO32 FBXO42 FBXO43 FBXO48 FCER2 FCGBP FEZF1 FGA FGF1 FGF11 FGF14 FGF17 FGF18 FGF19 FGF21 FGF23 FGF4 FGF7 FGF8 FGFBP1 FGFR3 FHIT FIGNL2 FILIP1 FILIP1L FJX1 FKTN FLI1 FLNC FMN1 FN1 FNDC1 FNDC11 FOXB1 FOXB2 FOXD1 FOXD3 FOXD4 FOXI2 FOXK2 FOXL2 FOXO4 FOXS1 FPGT FRA10AC1 FRAT1 FRAT2 FREM3 FRRS1 FRRS1L FSBP FUT2 FXYD2 FZD1 FZD10 FZD2 FZD5 FZD9 G0S2 G2E3 GAA GAB3 GABBR2 GABRA2 GABRG2 GADD45A GADD45B GADD45G GADL1 GAL GALNT3 GALNT9 GALR1 GALR2 GALR3 GAP43 GARIN2 GARIN5A GARNL3 GAS2L3 GAS6 GASK1B GATA2 GATA3 GATA6 GBGT1 GCAT GCNT4 GDAP1L1 GDF15 GDF3 GDNF GDPD1 GDPD5 GFI1B GFRA1 GFRA2 GGACT GH2 GIPC3 GIPR GJA3 GJB3 GJD2 GKAP1 GLIPR1 GLT6D1 GMCL1 GNA14 GNRH1 GOLGA8A GOLGA8B GOLGA8N GP1BA GPAT3 GPBAR1 GPR153 GPR157 GPR17 GPR20 GPR37 GPR50 GPR6 GPR62 GPR75 GPR78 GPR83 GPR87 GPRIN2 GPSM2 GPT2 GPX2 GRAMD2A GRAMD4 GREM1 GRHL3 GRIA1 GRIA4 GRID2IP GRIK2 GRIN1 GRIN2B GRIN2C GRIN2D GRIN3A GRIP2 GRK1 GRM3 GRM6 GRPR GSDMB GSG1 GSTA4 GSTM3 GSTM5 GSTT2B GSX2 GUCA1B GUCY1B1 GUCY2C GUCY2D GVQW3 GYS1 H1-0 H1-1 H2AC6 H2BC11 H2BC12 H2BC5 H3C1 H3C6 H4C8 HACD1 HAGHL HAS1 HAS2 HBEGF HBQ1 HCK HCN1 HCN2 HCN3 HDAC9 HEATR4 HECW1 HEG1 HERC4 HERPUD1 HES1 HES3 HES4 HES7 HEY1 HHAT HHEX HHIP HHLA1 HILPDA HIVEP3 HK2 HLA-DQB1 HLA-F HLA-G HLF HLTF HMCN2 HMGCL HMX2 HOMEZ HOXB1 HPCA HPCAL4 HPDL HPGD HPN HRC HRH1 HS1BP3 HS3ST1 HS3ST3A1 HS3ST5 HSD11B1L HSD17B14 HSF5 HSFX1 HSPA12A HSPA14 HSPA1A HSPA1B HSPA1L HSPB2 HSPB8 HTR1A HTR1D HTR6 HTR7 HUS1B HYAL1 IAH1 ICAM1 ICAM4 ICAM5 ID2 ID3 IDH3A IFI16 IFI6 IFIH1 IFIT2 IFIT3 IFT140 IGDCC4 IGFBP2 IGFBP5 IGFBP7 IGFL3 IL11 IL17C IL1RAPL2 IL21R IL22RA1 IL32 IL34 IL6 IL6ST ING3 INHBA INHBE INKA2 INO80D INSIG2 INSM1 INTS6 INVS IQCH IQSEC2 IQSEC3 IRAG1 IRF2 IRF4 IRF6 IRF8 IRS4 IRX1 IRX3 IRX4 IRX6 ISCA1 ISL1 ISLR2 ISM2 ITGA2 ITGA2B ITGA4 ITGB8 ITPKB ITPRID1 ITPRIPL2 IZUMO1 IZUMO4 JAKMIP1 JAM2 JAML JDP2 JUNB KBTBD11 KBTBD12 KBTBD8 KCNA3 KCNA5 KCNAB1 KCNAB3 KCNB1 KCNC4 KCND3 KCNE1 KCNE4 KCNG1 KCNG3 KCNIP2 KCNIP3 KCNJ1 KCNJ11 KCNJ2 KCNJ4 KCNJ6 KCNK10 KCNK3 KCNK6 KCNMB1 KCNN1 KCNN3 KCNQ4 KCNT1 KCNT2 KCTD1 KCTD12 KCTD16 KCTD19 KDM1B KDM3A KDM4B KDM5B KDM6B KDM7A KHDRBS2 KHDRBS3 KIAA0232 KIAA1549L KIAA1614 KIF17 KIF25 KIF27 KISS1R KLF15 KLF4 KLF5 KLF7 KLF8 KLHDC8A KLHDC9 KLHL13 KLHL17 KLHL22 KLHL33 KLHL41 KLKB1 KLRG1 KMT2E KMT5B KRABD2 KRCC1 KRT17 L3MBTL4 LAMA2 LAMA3 LAMC2 LAMP5 LANCL2 LARP1B LARP7 LAT LAYN LCP1 LCT LDB2 LDHA LEFTY2 LEMD2 LENG9 LETM2 LGALS12 LGALS14 LGALS3BP LGALS9C LGR5 LHCGR LHFPL6 LHPP LHX4 LHX5 LIF LIMCH1 LIMS2 LIN52 LIN7A LIN7B LINGO2 LINGO3 LMLN LMOD1 LMTK1 LNP1 LNPK LOC102724560 LONRF1 LOX LPAR3 LPGAT1 LRAT LRATD1 LRCH3 LRFN2 LRFN5 LRIF1 LRIG1 LRP2BP LRRC17 LRRC20 LRRC26 LRRC34 LRRC3B LRRC4B LRRC55 LRRC56 LRRC61 LRRC69 LRRC70 LRRN4 LRRN4CL LRRTM1 LRRTM3 LSM11 LTF LURAP1 LURAP1L LY6G5B LY6H LYNX1 LYPD1 MAB21L4 MACC1 MACROH2A2 MADCAM1 MAFA MAG MAGED4 MAGED4B MAML2 MAMLD1 MAMSTR MAOA MAP1A MAP1LC3C MAP2 MAP3K6 MAP3K8 MAP3K9 MAP6 MAPK4 MAPT MARCHF4 MASP1 MASP2 MAST1 MAT1A MAVS MBLAC1 MBNL2 MCAM MCF2 MCF2L2 MCHR1 MDM2 MECOM MED18 MEF2B MEF2C MEI4 MEIOB MEIOC MEOX2 MESP2 METRN METTL27 MFAP5 MFNG MGA MGARP MGMT MICAL2 MINAR1 MISP MISP3 MLH3 MLLT3 MLLT6 MLXIPL MLYCD MME MMP10 MMP17 MMP24 MNMIP1 MOB3C MOCOS MORN4 MOXD1 MPC1 MPI MPPE1 MPPED2 MRAP2 MRGPRF MRO MRS2 MS4A12 MSC MSMO1 MST1R MSX2 MT1E MT1F MT1G MT1H MT1X MT2A MTCL2 MTERF3 MTHFSD MTMR10 MTNR1A MTRFR MTURN MUC1 MUC17 MX2 MXD1 MXI1 MXRA5 MYADML2 MYBPHL MYEOV MYH2 MYH3 MYL7 MYL9 MYO15B MYO18B MYOCD MYOF MYOM1 MYOZ1 MYPOP MYRF MYT1 N4BP2L2 NAALADL1 NAALADL2 NABP1 NAPEPLD NAT2 NAV3 NBPF3 NCALD NCAN NCF2 NCOA6 NCOA7 NCR3LG1 NDNF NDRG1 NDST3 NDUFS4 NECAB2 NECTIN4 NEDD9 NEFL NEURL1 NEURL1B NFATC1 NFE2 NFIB NFKB2 NFKBID NFKBIZ NGEF NHLH2 NIPAL2 NKAPL NKD2 NLRP10 NLRP11 NLRP2 NLRP4 NLRP7 NMI NMNAT1 NNAT NOC3L NODAL NOG NOL3 NOS1 NOS1AP NOTCH1 NOTCH2NLB NOTCH2NLC NOTO NOX4 NOXA1 NPAS4 NPBWR1 NPIPB11 NPIPB13 NPPB NPTX1 NPTX2 NPY NR1D1 NR1I2 NR2F2 NR5A2 NR6A1 NRDE2 NRG4 NRK NRN1 NRP1 NRP2 NSD2 NSUN6 NT5M NTF4 NTN1 NTNG1 NUAK1 NUDT18 NUDT6 NUDT7 NUTM2F NUTM2G NXPH2 NXPH4 OBSCN OCSTAMP ODAD1 ODAD3 ODAD4 OGT OLFML2A OLIG2 OLIG3 ONECUT1 OPHN1 OPN3 OPTC OR10A3 OR2H2 OR4D1 OR52A1 ORAI3 ORC5 ORM2 OSBPL6 OSCAR OSGEPL1 OTUB2 OTUD1 OTX2 OVOL1 OXSM OXTR P2RX3 P2RY11 P2RY12 P3H2 P4HA1 P4HA2 PABPC1L PAFAH2 PAG1 PALLD PANO1 PAOX PAPLN PAPPA2 PAQR5 PAQR8 PARM1 PARS2 PARVG PAX6 PBX2 PCBP3 PCDH10 PCDH17 PCDH18 PCDH19 PCDH8 PCDH9 PCDHA3 PCDHA8 PCDHA9 PCDHAC2 PCDHB13 PCDHB16 PCDHB4 PCDHB7 PCDHB9 PCDHGA1 PCDHGA10 PCDHGA11 PCDHGA5 PCDHGA8 PCDHGB1 PCDHGB2 PCDHGB5 PCDHGC4 PCED1A PCK2 PCSK2 PCSK4 PCSK5 PCSK9 PCYOX1L PDCD1 PDE11A PDE4B PDE4C PDE4D PDE8B PDGFA PDGFC PDGFRA PDIK1L PDK1 PDP1 PDPN PEAK1 PEDS1-UBE2V1 PER1 PER2 PER3 PEX11A PEX11G PEX12 PEX6 PF4 PFKFB3 PFKFB4 PGAM2 PGGHG PGK1 PGM1 PHACTR2 PHACTR3 PHC2 PHETA2 PHEX PHF11 PHLDA3 PHLDB3 PHLPP2 PIBF1 PIEZO2 PIGV PIK3AP1 PIK3IP1 PIK3R6 PILRA PIM1 PITPNM3 PITX2 PIWIL2 PKD2L1 PKDCC PKHD1L1 PKLR PKNOX2 PKP1 PKP2 PLA2G4A PLA2G4C PLA2G6 PLAAT4 PLAAT5 PLAC9 PLAT PLCG2 PLD5 PLD6 PLEKHA4 PLEKHB1 PLK2 PLK3 PLN PLOD2 PLPP3 PLPP7 PLPPR4 PLXNA3 PLXNB3 PNMA2 PNMA5 PNMA8B PNMA8C PNPLA3 PNPO POLK POPDC1 POPDC2 POSTN POU2F1 POU3F1 POU3F2 PP2D1 PPAN-P2RY11 PPFIA2 PPFIA4 PPM1E PPM1K PPP1R13L PPP1R14C PPP1R15A PPP1R16B PPP1R17 PPP1R1B PPP1R3C PPP1R3D PPP1R3E PPP1R9B PPP2R5B PRAG1 PRDM1 PRDM14 PRELID2 PREX1 PRICKLE1 PRICKLE3 PRKAA2 PRKG2 PRMT8 PRND PROC PROX1 PRR22 PRR5L PRRT1 PRRX1 PRSS21 PRSS22 PRTG PSAT1 PSPN PSTK PSTPIP2 PTCH1 PTCH2 PTCHD1 PTGR1 PTGR2 PTPN5 PTPRB PTPRE PTPRH PTPRO PTPRR PTX3 PUS7L PWWP2B PWWP3B PXDNL PXMP4 PYCR1 PYGM PZP QNG1 QRFPR QRICH2 QTGAL RAB15 RAB23 RAB26 RAB29 RAB33A RAB37 RAB3A RAB7B RAD54B RADIL RASA4 RASA4B RASAL3 RASD2 RASEF RASGEF1B RASGRF1 RASGRF2 RASGRP1 RASL11A RASSF6 RASSF9 RBKS RBL2 RBM12B RBM3 RBM46 RBMS3 RCOR3 REM1 RERG RFESD RFLNA RFLNB RFPL2 RFTN1 RFX2 RGN RGPD1 RGPD2 RGS16 RGS2 RGS8 RHBDD1 RHBDF2 RHBDL1 RHBDL2 RHOBTB3 RHOH RHOQ RHOT1 RHPN1 RIBC2 RILPL1 RIMBP3 RIMBP3C RIMKLA RIMS1 RIMS3 RINL RIPK1 RIPK4 RIT2 RLF RLN2 RNASE1 RNASEL RND1 RNF128 RNF144A RNF144B RNF182 RNF207 RNF227 RNF43 ROBO2 ROBO3 RORA RPGRIP1 RPRM RPS27L RPS4Y1 RPS6KA3 RPS6KA5 RSPH4A RSPO2 RTP1 RUMY1 RUMY2 RUMY3 RUMY4 RUNX2 RUNX3 RYR2 S100A10 S100A2 S100A6 S1PR5 SACK1E SAMD10 SAMD11 SAMD13 SAMD14 SAMD4A SAMSN1 SAMTOR SAXO2 SAXO4 SAXO5 SBK2 SCARF1 SCG2 SCGB3A2 SCHIP1 SCIN SCMH1 SCN1A SCN4A SCNN1D SCNN1G SCRT2 SCUBE3 SDHAF4 SDK2 SEC31B SELENOP SEMA3C SEMA3D SEMA3F SEMA4F SEMA4G SEMA5A SEMA6C SEMG1 SENP7 SERP2 SERPINA5 SERPINB3 SERPINB4 SERPINB5 SERPINB8 SERPINB9 SERPINE1 SERPINF2 SERTM2 SESN2 SESN3 SESTD1 SFRP1 SGK1 SGMS2 SGPP2 SGSM1 SH2D2A SH3PXD2A SH3RF2 SHB SHC3 SHISA2 SHISA7 SHISA9 SHLD3 SHMT2 SHROOM1 SIAH1 SIAH3 SIGLEC10 SIK1 SIM1 SIMC1 SIRT4 SIT1 SKIL SLC12A6 SLC13A4 SLC13A5 SLC16A10 SLC16A12 SLC16A13 SLC16A14 SLC16A3 SLC17A7 SLC18A3 SLC1A1 SLC1A4 SLC22A2 SLC22A3 SLC22A5 SLC24A4 SLC25A18 SLC25A25 SLC25A27 SLC25A40 SLC25A41 SLC25A44 SLC27A1 SLC29A2 SLC29A4 SLC2A1 SLC2A3 SLC2A4 SLC30A1 SLC30A2 SLC33A2 SLC35D3 SLC37A2 SLC38A4 SLC39A8 SLC43A1 SLC4A5 SLC4A7 SLC52A1 SLC5A2 SLC5A3 SLC5A5 SLC67A1 SLC6A15 SLC6A17 SLC6A2 SLC7A14 SLC8A1 SLC8A2 SLC8A3 SLC9A3 SLC9C1 SLCO4A1 SLCO5A1 SLFN12 SLFN13 SLITRK1 SLITRK3 SLX4 SLX4IP SMAD5 SMAD6 SMAD7 SMAD9 SMARCA2 SMIM1 SMIM10L2A SMIM24 SMIM32 SMIM43 SMOC2 SNX10 SOCS2 SOCS7 SORBS2 SOS1 SOSTDC1 SOX10 SOX14 SOX21 SOX8 SP140 SP2 SP9 SPACA9 SPAG1 SPAG4 SPATA18 SPATA31A1 SPDYA SPIRE2 SPMIP4 SPOCD1 SPON1 SPON2 SPP1 SPRR2A SPRY3 SPRY4 SPSB1 SPTB SPTBN5 SPTSSB SRGAP2 SRR SRSF12 SRSF5 SSPN SST SSTR1 SSTR3 SSTR5 ST3GAL5 ST3GAL6 ST6GAL2 ST8SIA1 STAC STARD4 STAT6 STC2 STK32A STMN4 STON1 STX11 STXBP4 STXBP5L STYK1 SUFU SULT1A1 SULT1A3 SULT2B1 SYNC SYNDIG1 SYNDIG1L SYNE4 SYNJ1 SYNPO SYT10 SYT11 SYT12 SYT4 SYT7 SYTL2 TACR3 TACSTD2 TAF9B TAGLN TAGLN3 TAMALIN TAX1BP3 TBC1D3L TBL1Y TBL2 TBX22 TBX3 TBX6 TCEAL2 TCEAL5 TCEANC TCEANC2 TCF12 TCF15 TCFL5 TCL1A TDG TDRD1 TDRD6 TEF TEKT2 TENT5C TERF2IP TERT TEX13C TEX14 TEX30 TFAP2C TFEB TFF3 TFPI TFR2 TGM2 THAP2 THBD THBS1 THBS2 THEM6 THNSL1 TICAM1 TIFA TIGD1 TIGD7 TIMP3 TIMP4 TIPE1 TM4SF1 TM6SF2 TMEFF1 TMEM102 TMEM119 TMEM121 TMEM123 TMEM144 TMEM145 TMEM187 TMEM200B TMEM221 TMEM229B TMEM255B TMEM266 TMEM42 TMEM45A TMEM51 TMEM64 TMEM74B TMEM81 TMOD2 TMSB4Y TMT1A TMTC1 TNC TNFAIP6 TNFRSF11A TNFRSF11B TNFRSF13B TNFRSF19 TNFRSF8 TNFSF9 TNIP1 TNK1 TNMD TNNI3 TNNT2 TNRC18 TNRC6C TOGARAM1 TOP6BL TP53TG5 TPCN1 TPO TPTEP2-CSNK1E TRAF5 TRAPPC6A TREML1 TREX1 TRHDE TRIM22 TRIM32 TRIM34 TRIM45 TRIM47 TRIM9 TRIML2 TRMT1L TRMT61A TRPA1 TRPC1 TRPC5 TRPC6 TRPM2 TRPM4 TRPV1 TRPV4 TSACC TSC22D3 TSGA10IP TSNAXIP1 TSPAN31 TSPAN5 TSSK6 TTC22 TTC29 TTC33 TTC39C TTLL1 TUBB2A TUBB6 TWIST1 TXNRD2 TXNRD3 TYMP TYW1B UAP1L1 UBALD1 UBC UBE2QL1 UBXN8 UGT3A1 UHRF2 UNC13C UNC5A UNC5C UNC80 UPK1A UPK3BL2 UPRT USH1G USP3 USP30 USP45 USP51 UTF1 VAMP2 VASH1 VCAM1 VIL1 VIPR2 VLDLR VPS37B VPS37D VSTM2A VSTM2L VSTM4 VSX2 VTCN1 VWCE VWF WASF3 WDR31 WEE2 WIF1 WIPF1 WNT2B WNT3 WNT4 WNT9A WNT9B XKR3 XRRA1 YBX2 YEATS2 YJU2 YPEL1 YPEL2 YRDC ZACN ZBED8 ZBTB2 ZBTB21 ZBTB46 ZC3H10 ZC3H11B ZC3H12A ZC3H6 ZCCHC2 ZCWPW2 ZDHHC1 ZDHHC11 ZFHX2 ZFHX3 ZFP2 ZFP36 ZFP36L2 ZFP57 ZFP62 ZFP82 ZFP90 ZFP92 ZFTA ZFY ZGLP1 ZHX1-C8orf76 ZHX2 ZHX3 ZIC1 ZIC2 ZIC5 ZKSCAN1 ZMAT1 ZNF135 ZNF136 ZNF160 ZNF17 ZNF177 ZNF182 ZNF214 ZNF221 ZNF229 ZNF280B ZNF284 ZNF285 ZNF311 ZNF333 ZNF343 ZNF365 ZNF37A ZNF395 ZNF396 ZNF404 ZNF41 ZNF436 ZNF438 ZNF439 ZNF442 ZNF449 ZNF469 ZNF471 ZNF473 ZNF490 ZNF492 ZNF514 ZNF516 ZNF518B ZNF521 ZNF528 ZNF546 ZNF555 ZNF560 ZNF562 ZNF563 ZNF565 ZNF572 ZNF578 ZNF594 ZNF600 ZNF610 ZNF641 ZNF648 ZNF654 ZNF662 ZNF667 ZNF682 ZNF692 ZNF70 ZNF750 ZNF763 ZNF77 ZNF775 ZNF780A ZNF823 ZNF835 ZNF843 ZNF862 ZNF891 ZSCAN20 ZSCAN23 ZSWIM6 ZXDA
Column: 41597_2026_8050_MOESM1_ESM.xlsx-Sheet1-Unnamed_1

Paper: PMC13789890
